Paper: PMC10543202
Source: Rummagene, which extracts columns of genes from supplementary tables. Genes are given as human symbols even where the study used another organism, and not in the table's order.

Column: main.nxml--Sample
Caption: current density (io) were obtainable from Tafel slope and analyses of polarization curve (see **Table 3**)  Polarization curve analysisASSPILROSRILCIWRIWID
Genes (5): ROS1, ASS1, PDLIM4, SERPINA2, ID1
